Paper: PMC5032629
Gene lists read by software from the paper's tables and supplementary files (Rummagene). Names were converted to human gene symbols, whatever the organism studied; row order is not kept.

Column: v1.xml-Table_1-Protein_Kinase1
Genes (8): FGFR3 TEC PTK2B JAK1 JAK3 FGFR2 TYK2 FER
